Paper: PMC6328607 (part 11 of 15)
Gene lists read by software from the paper's tables and supplementary files (Rummagene). Names were converted to human gene symbols, whatever the organism studied; row order is not kept.

Column: 41467_2018_7987_MOESM5_ESM.xlsx-Gene-Sets-Unnamed_609
Caption: (Weighted), and Metric for ranking genes (t Test). Values represent the False Discovery Rate (-log**2**)  Supplementary Data 2
Genes (11): RIF1, WWC1, ALG10, NUP58, PCDHB6, SERPINA12, CNTFR, DEPP1, MPRIP, GCSH, LPP

Column: 41467_2018_7987_MOESM5_ESM.xlsx-Gene-Sets-Unnamed_610
Caption: (Weighted), and Metric for ranking genes (t Test). Values represent the False Discovery Rate (-log**2**)  Supplementary Data 2
Genes (11): NUPR1, GEMIN4, INIP, C1QTNF6, FLT1, TINAGL1, SERPINA3, WWC2, LRPAP1, TRNP1, MRPL12

Column: 41467_2018_7987_MOESM5_ESM.xlsx-Gene-Sets-Unnamed_611
Caption: (Weighted), and Metric for ranking genes (t Test). Values represent the False Discovery Rate (-log**2**)  Supplementary Data 2
Genes (10): MROH1, MAP3K20, DPP7, PRR5L, LRRC42, OAS1, GJA1, MRPL43, SERPINB1, GEMIN5

Column: 41467_2018_7987_MOESM5_ESM.xlsx-Gene-Sets-Unnamed_612
Caption: (Weighted), and Metric for ranking genes (t Test). Values represent the False Discovery Rate (-log**2**)  Supplementary Data 2
Genes (11): SETBP1, MRPS34, GEMIN6, LRRFIP1, STMN3, SERPINB2, MTBP, STN1, JADE2, ENOX1, ZBED2

Column: 41467_2018_7987_MOESM5_ESM.xlsx-Gene-Sets-Unnamed_613
Caption: (Weighted), and Metric for ranking genes (t Test). Values represent the False Discovery Rate (-log**2**)  Supplementary Data 2
Genes (11): SERPINB3, SPRR3, SPATA18, ZDHHC18, GFPT1, MRS2, LSM3, GPC4, PTGR1, OCIAD2, SUSD2

Column: 41467_2018_7987_MOESM5_ESM.xlsx-Gene-Sets-Unnamed_614
Caption: (Weighted), and Metric for ranking genes (t Test). Values represent the False Discovery Rate (-log**2**)  Supplementary Data 2
Genes (11): ODC1, GGH, FBXO36, LUZP1, C18orf21, MSRB3, ZFP36L2, CLIP3, SERPINB4, HBP1, RBM47

Column: 41467_2018_7987_MOESM5_ESM.xlsx-Gene-Sets-Unnamed_615
Caption: (Weighted), and Metric for ranking genes (t Test). Values represent the False Discovery Rate (-log**2**)  Supplementary Data 2
Genes (11): LY86, NREP, BHLHE40, ALDH1A2, TRNP1, MSTO1, OGDH, ZNF367, GINS1, SERPINB6, ITPRIPL1

Column: 41467_2018_7987_MOESM5_ESM.xlsx-Gene-Sets-Unnamed_616
Caption: (Weighted), and Metric for ranking genes (t Test). Values represent the False Discovery Rate (-log**2**)  Supplementary Data 2
Genes (10): EFHD2, ZNF496, MT1F, WDR90, CSRP1, PCMTD2, OGFRL1, SERPINB7, GINS2, BCAM

Column: 41467_2018_7987_MOESM5_ESM.xlsx-Gene-Sets-Unnamed_617
Caption: (Weighted), and Metric for ranking genes (t Test). Values represent the False Discovery Rate (-log**2**)  Supplementary Data 2
Genes (9): ISLR, ZNF655, GINS3, PAK1IP1, SERPINF1, OSBP2, ANKRD1, MECOM, MTIF3

Column: 41467_2018_7987_MOESM5_ESM.xlsx-Gene-Sets-Unnamed_618
Caption: (Weighted), and Metric for ranking genes (t Test). Values represent the False Discovery Rate (-log**2**)  Supplementary Data 2
Genes (11): SERPINF2, BDH2, FKBP4, GJA5, P2RX5, ZNF680, MACF1, CTSB, BLOC1S5, HUS1, KLRG2

Column: 41467_2018_7987_MOESM5_ESM.xlsx-Gene-Sets-Unnamed_619
Caption: (Weighted), and Metric for ranking genes (t Test). Values represent the False Discovery Rate (-log**2**)  Supplementary Data 2
Genes (11): SEMA3D, P2RY2, SLAMF9, SPART, MVD, SERPINI1, LINGO2, ACTA1, ZNF738, GJC1, MAGI1

Column: 41467_2018_7987_MOESM5_ESM.xlsx-Gene-Sets-Unnamed_620
Caption: (Weighted), and Metric for ranking genes (t Test). Values represent the False Discovery Rate (-log**2**)  Supplementary Data 2
Genes (10): GK2, YRDC, ZWINT, STAT2, LPAR6, ERFE, SLAMF9, MYADM, MAP4K3, CA5B

Column: 41467_2018_7987_MOESM5_ESM.xlsx-Gene-Sets-Unnamed_621
Caption: (Weighted), and Metric for ranking genes (t Test). Values represent the False Discovery Rate (-log**2**)  Supplementary Data 2
Genes (9): MYBL1, PAK6, GART, GLDC, MYL6, MAPK8, SFTPB, CSDC2, GPNMB

Column: 41467_2018_7987_MOESM5_ESM.xlsx-Gene-Sets-Unnamed_622
Caption: (Weighted), and Metric for ranking genes (t Test). Values represent the False Discovery Rate (-log**2**)  Supplementary Data 2
Genes (10): GLIPR1, ARHGEF39, DYRK1B, SERPINE1, HHIP, PAQR7, MAPK8IP1, SGK1, MYBL2, PRKG1

Column: 41467_2018_7987_MOESM5_ESM.xlsx-Gene-Sets-Unnamed_623
Caption: (Weighted), and Metric for ranking genes (t Test). Values represent the False Discovery Rate (-log**2**)  Supplementary Data 2
Genes (10): MARCKS, KLF16, PAWR, PEAK1, GLS, ARMC9, GGT5, SLC29A1, PRKCG, MYCL

Column: 41467_2018_7987_MOESM5_ESM.xlsx-Gene-Sets-Unnamed_624
Caption: (Weighted), and Metric for ranking genes (t Test). Values represent the False Discovery Rate (-log**2**)  Supplementary Data 2
Genes (10): MARCO, METTL16, TPST1, SMC4, MYL9, MT2A, COLGALT1, PC, ADGRL3, SGMS1

Column: 41467_2018_7987_MOESM5_ESM.xlsx-Gene-Sets-Unnamed_625
Caption: (Weighted), and Metric for ranking genes (t Test). Values represent the False Discovery Rate (-log**2**)  Supplementary Data 2
Genes (10): DUSP6, MACROH2A2, PCBD1, MARVELD2, INA, SLC9B2, SGMS2, HTRA1, GXYLT1, MYLK4

Column: 41467_2018_7987_MOESM5_ESM.xlsx-Gene-Sets-Unnamed_626
Caption: (Weighted), and Metric for ranking genes (t Test). Values represent the False Discovery Rate (-log**2**)  Supplementary Data 2
Genes (9): SH3KBP1, PRPS1, PCCA, NAA40, ALDH6A1, GMNN, MYO1C, MATR3, LPP

Column: 41467_2018_7987_MOESM5_ESM.xlsx-Gene-Sets-Unnamed_627
Caption: (Weighted), and Metric for ranking genes (t Test). Values represent the False Discovery Rate (-log**2**)  Supplementary Data 2
Genes (9): MYOCD, DMPK, MBNL2, PCDH7, GMPPB, SH3TC2, DNAJC9, MDC1, GJC1

Column: 41467_2018_7987_MOESM5_ESM.xlsx-Gene-Sets-Unnamed_628
Caption: (Weighted), and Metric for ranking genes (t Test). Values represent the False Discovery Rate (-log**2**)  Supplementary Data 2
Genes (8): MYPN, SHANK2, GMPS, MCCC2, SLC37A2, MSH6, PCDHA10, FBN2

Column: 41467_2018_7987_MOESM5_ESM.xlsx-Gene-Sets-Unnamed_629
Caption: (Weighted), and Metric for ranking genes (t Test). Values represent the False Discovery Rate (-log**2**)  Supplementary Data 2
Genes (7): SLBP, GNAI3, PCDHA12, GAR1, SHC4, GRM7, MCL1

Column: 41467_2018_7987_MOESM5_ESM.xlsx-Gene-Sets-Unnamed_630
Caption: (Weighted), and Metric for ranking genes (t Test). Values represent the False Discovery Rate (-log**2**)  Supplementary Data 2
Genes (10): MCM4, IGFBP6, GNAQ, PCDHA6, PIDD1, SHISA2, TCN2, LONRF3, NADSYN1, SLC25A10

Column: 41467_2018_7987_MOESM5_ESM.xlsx-Gene-Sets-Unnamed_631
Caption: (Weighted), and Metric for ranking genes (t Test). Values represent the False Discovery Rate (-log**2**)  Supplementary Data 2
Genes (10): MCM5, NALCN, LDLR, SHOX2, MICAL2, TIGD2, E2F1, GNB1L, LOX, PCK2

Column: 41467_2018_7987_MOESM5_ESM.xlsx-Gene-Sets-Unnamed_632
Caption: (Weighted), and Metric for ranking genes (t Test). Values represent the False Discovery Rate (-log**2**)  Supplementary Data 2
Genes (10): PCSK5, OPLAH, LOXL2, SIAE, RTTN, EZH2, NAP1L5, NEO1, MCM6, GNG11

Column: 41467_2018_7987_MOESM5_ESM.xlsx-Gene-Sets-Unnamed_633
Caption: (Weighted), and Metric for ranking genes (t Test). Values represent the False Discovery Rate (-log**2**)  Supplementary Data 2
Genes (9): SIPA1L2, RUNX1T1, NARS2, GNL2, LPIN2, PDE4DIP, RRP12, MCM7, RERG

Column: 41467_2018_7987_MOESM5_ESM.xlsx-Gene-Sets-Unnamed_634
Caption: (Weighted), and Metric for ranking genes (t Test). Values represent the False Discovery Rate (-log**2**)  Supplementary Data 2
Genes (10): LRCH3, SIX2, GNPNAT1, RIF1, PRKACA, MDFIC, PDGFC, RNF150, WASL, NASP

Column: 41467_2018_7987_MOESM5_ESM.xlsx-Gene-Sets-Unnamed_635
Caption: (Weighted), and Metric for ranking genes (t Test). Values represent the False Discovery Rate (-log**2**)  Supplementary Data 2
Genes (10): MEF2A, LRCH4, PDLIM1, SLAMF8, BAMBI, GOLGA2, NAA40, ADAMTS7, LSM4, FLT1

Column: 41467_2018_7987_MOESM5_ESM.xlsx-Gene-Sets-Unnamed_636
Caption: (Weighted), and Metric for ranking genes (t Test). Values represent the False Discovery Rate (-log**2**)  Supplementary Data 2
Genes (9): VEGFD, UCHL1, GOLM1, NAV1, PLPPR4, LRP8, MEF2C, PDLIM2, SLC1A4

Column: 41467_2018_7987_MOESM5_ESM.xlsx-Gene-Sets-Unnamed_637
Caption: (Weighted), and Metric for ranking genes (t Test). Values represent the False Discovery Rate (-log**2**)  Supplementary Data 2
Genes (10): MFGE8, SLC25A45, FPGS, GOLIM4, SLC6A17, PDP2, RGMA, LRRC14, NAV3, MTBP

Column: 41467_2018_7987_MOESM5_ESM.xlsx-Gene-Sets-Unnamed_638
Caption: (Weighted), and Metric for ranking genes (t Test). Values represent the False Discovery Rate (-log**2**)  Supplementary Data 2
Genes (9): GOLT1B, LRRC3B, MASP1, ARRDC3, PDPN, SLC26A2, TOMM40, FBLN5, NBEAL1

Column: 41467_2018_7987_MOESM5_ESM.xlsx-Gene-Sets-Unnamed_639
Caption: (Weighted), and Metric for ranking genes (t Test). Values represent the False Discovery Rate (-log**2**)  Supplementary Data 2
Genes (8): MGP, LSM3, SLC35F5, PDXK, LRRC8C, GON4L, CCDC136, MT1E

Column: 41467_2018_7987_MOESM5_ESM.xlsx-Gene-Sets-Unnamed_640
Caption: (Weighted), and Metric for ranking genes (t Test). Values represent the False Discovery Rate (-log**2**)  Supplementary Data 2
Genes (10): OSBPL1A, SLC38A11, NBR1, SERPINA3, LRRN1, RBM47, MGST3, ECI2, GOSR2, C9orf40

Column: 41467_2018_7987_MOESM5_ESM.xlsx-Gene-Sets-Unnamed_641
Caption: (Weighted), and Metric for ranking genes (t Test). Values represent the False Discovery Rate (-log**2**)  Supplementary Data 2
Genes (10): NID2, GPATCH4, MATN2, CDK14, LTBP1, ITPRIPL1, SLC38A4, ORC6, NCAPD2, MKI67

Column: 41467_2018_7987_MOESM5_ESM.xlsx-Gene-Sets-Unnamed_642
Caption: (Weighted), and Metric for ranking genes (t Test). Values represent the False Discovery Rate (-log**2**)  Supplementary Data 2
Genes (10): EFHD2, P4HTM, LTBP2, KCTD12, NCAPG, GPD2, SLC39A14, KCNJ8, TSPAN14, MKNK2

Column: 41467_2018_7987_MOESM5_ESM.xlsx-Gene-Sets-Unnamed_643
Caption: (Weighted), and Metric for ranking genes (t Test). Values represent the False Discovery Rate (-log**2**)  Supplementary Data 2
Genes (9): LY6E, MKRN1, SLC39A2, PHACTR3, GPR107, MECOM, NCAPG2, NCAM1, MARK1

Column: 41467_2018_7987_MOESM5_ESM.xlsx-Gene-Sets-Unnamed_644
Caption: (Weighted), and Metric for ranking genes (t Test). Values represent the False Discovery Rate (-log**2**)  Supplementary Data 2
Genes (10): SELENOM, EXOG, CCN5, HUS1, MLLT3, LYN, NCAPH, ADGRG6, SLC44A2, JADE2

Column: 41467_2018_7987_MOESM5_ESM.xlsx-Gene-Sets-Unnamed_645
Caption: (Weighted), and Metric for ranking genes (t Test). Values represent the False Discovery Rate (-log**2**)  Supplementary Data 2
Genes (9): PHKA1, GPR137C, SEMA3D, SLC46A3, PLA2G15, SEMA6D, CYTH3, NDC80, SRD5A1

Column: 41467_2018_7987_MOESM5_ESM.xlsx-Gene-Sets-Unnamed_646
Caption: (Weighted), and Metric for ranking genes (t Test). Values represent the False Discovery Rate (-log**2**)  Supplementary Data 2
Genes (10): NDE1, SLC4A5, ATF3, ERFE, GPR180, ISG15, MME, AMOT, MACF1, PHLDA1

Column: 41467_2018_7987_MOESM5_ESM.xlsx-Gene-Sets-Unnamed_647
Caption: (Weighted), and Metric for ranking genes (t Test). Values represent the False Discovery Rate (-log**2**)  Supplementary Data 2
Genes (10): GALNT17, GPRC5A, MAD2L1, SLC6A12, MMP14, COBL, HERC3, GART, PHLPP1, NDP

Column: 41467_2018_7987_MOESM5_ESM.xlsx-Gene-Sets-Unnamed_648
Caption: (Weighted), and Metric for ranking genes (t Test). Values represent the False Discovery Rate (-log**2**)  Supplementary Data 2
Genes (10): ARHGEF39, GPSM2, PI4K2A, MAGED1, IRF4, ZNF490, NDRG1, SLC6A14, KLF4, MORC3

Column: 41467_2018_7987_MOESM5_ESM.xlsx-Gene-Sets-Unnamed_649
Caption: (Weighted), and Metric for ranking genes (t Test). Values represent the False Discovery Rate (-log**2**)  Supplementary Data 2
Genes (10): SLC9A8, MPDZ, CDK2AP1, MALT1, KRT80, SLC29A1, GPT2, NEGR1, PIK3C2A, GAS1

Column: 41467_2018_7987_MOESM5_ESM.xlsx-Gene-Sets-Unnamed_650
Caption: (Weighted), and Metric for ranking genes (t Test). Values represent the False Discovery Rate (-log**2**)  Supplementary Data 2
Genes (10): NOP2, SLCO2A1, PIK3C2G, GRAMD2B, TNFAIP2, FBXL20, NEIL3, MAN1A1, MPEG1, METTL16

Column: 41467_2018_7987_MOESM5_ESM.xlsx-Gene-Sets-Unnamed_651
Caption: (Weighted), and Metric for ranking genes (t Test). Values represent the False Discovery Rate (-log**2**)  Supplementary Data 2
Genes (9): DUSP6, SLCO2B1, SNRNP40, NEK2, PIK3R1, NEXN, TMT1A, TAMALIN, MAN1A2

Column: 41467_2018_7987_MOESM5_ESM.xlsx-Gene-Sets-Unnamed_652
Caption: (Weighted), and Metric for ranking genes (t Test). Values represent the False Discovery Rate (-log**2**)  Supplementary Data 2
Genes (9): MT1A, H2AJ, PARD3B, NAA40, MAN2A1, SLCO3A1, GRB2, NEURL1, PIK3R2

Column: 41467_2018_7987_MOESM5_ESM.xlsx-Gene-Sets-Unnamed_653
Caption: (Weighted), and Metric for ranking genes (t Test). Values represent the False Discovery Rate (-log**2**)  Supplementary Data 2
Genes (9): CTNS, PIK3R3, SLPI, NF2, GRK6, MAN2A2, DCPS, MEST, FNDC3B

Column: 41467_2018_7987_MOESM5_ESM.xlsx-Gene-Sets-Unnamed_654
Caption: (Weighted), and Metric for ranking genes (t Test). Values represent the False Discovery Rate (-log**2**)  Supplementary Data 2
Genes (10): PITX1, PRELP, FAM114A1, DNAJC9, SMAD3, NFE2L3, MAP1B, BCL6B, MSR1, GRM6

Column: 41467_2018_7987_MOESM5_ESM.xlsx-Gene-Sets-Unnamed_655
Caption: (Weighted), and Metric for ranking genes (t Test). Values represent the False Discovery Rate (-log**2**)  Supplementary Data 2
Genes (9): MSRB3, MAP2K3, LMO4, PKIA, NFYB, GRPEL1, PTPRE, SMARCA1, FYCO1

Column: 41467_2018_7987_MOESM5_ESM.xlsx-Gene-Sets-Unnamed_656
Caption: (Weighted), and Metric for ranking genes (t Test). Values represent the False Discovery Rate (-log**2**)  Supplementary Data 2
Genes (9): NOC4L, MARCKS, SNX33, NHSL1, PKN1, GRPEL2, NRXN2, SMPX, SLBP

Column: 41467_2018_7987_MOESM5_ESM.xlsx-Gene-Sets-Unnamed_657
Caption: (Weighted), and Metric for ranking genes (t Test). Values represent the False Discovery Rate (-log**2**)  Supplementary Data 2
Genes (9): PIDD1, MAST2, PKP2, SNAI2, EPHA2, GRSF1, UBE2E2, PLXNC1, NIN

Column: 41467_2018_7987_MOESM5_ESM.xlsx-Gene-Sets-Unnamed_658
Caption: (Weighted), and Metric for ranking genes (t Test). Values represent the False Discovery Rate (-log**2**)  Supplementary Data 2
Genes (10): PLAC8, POC1A, LDLR, UNC5D, NKX3-1, GRWD1, FOXL1, SNCAIP, MATN3, MTA1

Column: 41467_2018_7987_MOESM5_ESM.xlsx-Gene-Sets-Unnamed_659
Caption: (Weighted), and Metric for ranking genes (t Test). Values represent the False Discovery Rate (-log**2**)  Supplementary Data 2
Genes (10): MTERF2, SGF29, PLCD3, NLK, CACNB2, AFAP1L2, SNN, TNFAIP6, GSDMD, MCAM

Column: 41467_2018_7987_MOESM5_ESM.xlsx-Gene-Sets-Unnamed_660
Caption: (Weighted), and Metric for ranking genes (t Test). Values represent the False Discovery Rate (-log**2**)  Supplementary Data 2
Genes (10): SNX10, PLD5, NMNAT2, HASPIN, MTM1, ENOPH1, MCF2, TGFB1I1, DCAF6, RTTN

Column: 41467_2018_7987_MOESM5_ESM.xlsx-Gene-Sets-Unnamed_661
Caption: (Weighted), and Metric for ranking genes (t Test). Values represent the False Discovery Rate (-log**2**)  Supplementary Data 2
Genes (10): GSPT1, HIC1, MTMR6, CRLF1, SOCS3, NOS1AP, MCM10, PLEC, WDR12, RRP12

Column: 41467_2018_7987_MOESM5_ESM.xlsx-Gene-Sets-Unnamed_662
Caption: (Weighted), and Metric for ranking genes (t Test). Values represent the False Discovery Rate (-log**2**)  Supplementary Data 2
Genes (9): NIPAL3, ATIC, BCAS3, PLEK2, MCM2, GSTCD, SORCS2, TMEM263, PRKACA

Column: 41467_2018_7987_MOESM5_ESM.xlsx-Gene-Sets-Unnamed_663
Caption: (Weighted), and Metric for ranking genes (t Test). Values represent the False Discovery Rate (-log**2**)  Supplementary Data 2
Genes (10): BRINP3, GSTO1, MCM3, RBMX2, NPHP1, LSM4, SOX9, PLEKHA2, CXCL2, MYC

Column: 41467_2018_7987_MOESM5_ESM.xlsx-Gene-Sets-Unnamed_664
Caption: (Weighted), and Metric for ranking genes (t Test). Values represent the False Discovery Rate (-log**2**)  Supplementary Data 2
Genes (10): NR2F1, MCM5, GSTZ1, SP110, MSI2, PLEKHA5, PRDX4, MYH10, VEGFD, SPOUT1

Column: 41467_2018_7987_MOESM5_ESM.xlsx-Gene-Sets-Unnamed_665
Caption: (Weighted), and Metric for ranking genes (t Test). Values represent the False Discovery Rate (-log**2**)  Supplementary Data 2
Genes (10): SLC9A9, NR3C2, MYH14, SPARC, MCM6, CNIH3, PLEKHA6, UQCC6, GTF2A1, FPGS

Column: 41467_2018_7987_MOESM5_ESM.xlsx-Gene-Sets-Unnamed_666
Caption: (Weighted), and Metric for ranking genes (t Test). Values represent the False Discovery Rate (-log**2**)  Supplementary Data 2
Genes (10): TOMM40, MYH9, MCM7, HSD3B7, ARF4, PLEKHA7, GTPBP4, NRAP, SPARCL1, RRP9

Column: 41467_2018_7987_MOESM5_ESM.xlsx-Gene-Sets-Unnamed_667
Caption: (Weighted), and Metric for ranking genes (t Test). Values represent the False Discovery Rate (-log**2**)  Supplementary Data 2
Genes (8): CERCAM, PRKG1, FLI1, GTSE1, MCPH1, PLLP, SPATS1, NRCAM

Column: 41467_2018_7987_MOESM5_ESM.xlsx-Gene-Sets-Unnamed_668
Caption: (Weighted), and Metric for ranking genes (t Test). Values represent the False Discovery Rate (-log**2**)  Supplementary Data 2
Genes (10): PLOD2, GULP1, MYO1C, C9orf40, TMEM200A, NSD1, CYP3A7, SPINK5, MCTP2, PDGFRB

Column: 41467_2018_7987_MOESM5_ESM.xlsx-Gene-Sets-Unnamed_669
Caption: (Weighted), and Metric for ranking genes (t Test). Values represent the False Discovery Rate (-log**2**)  Supplementary Data 2
Genes (10): CPZ, MDFIC, SPINK6, GYG1, OGFOD1, CILP, MYO1D, PLS1, NT5DC3, ORC6

Column: 41467_2018_7987_MOESM5_ESM.xlsx-Gene-Sets-Unnamed_670
Caption: (Weighted), and Metric for ranking genes (t Test). Values represent the False Discovery Rate (-log**2**)  Supplementary Data 2
Genes (10): XAF1, H2AZ2, MED16, SFXN2, MYO5B, SPN, TSPAN14, NT5DC4, PLXNA2, KDELR1

Column: 41467_2018_7987_MOESM5_ESM.xlsx-Gene-Sets-Unnamed_671
Caption: (Weighted), and Metric for ranking genes (t Test). Values represent the False Discovery Rate (-log**2**)  Supplementary Data 2
Genes (9): H2AX, PLXNB1, MED22, NT5E, NAP1L1, NFIA, RCC1L, ADSS1, SPP1

Column: 41467_2018_7987_MOESM5_ESM.xlsx-Gene-Sets-Unnamed_672
Caption: (Weighted), and Metric for ranking genes (t Test). Values represent the False Discovery Rate (-log**2**)  Supplementary Data 2
Genes (10): NCK2, MED8, RRAS, EXOG, NTN4, PNLIPRP3, XKR5, MACROH2A1, OSBP2, SPRR2D

Column: 41467_2018_7987_MOESM5_ESM.xlsx-Gene-Sets-Unnamed_673
Caption: (Weighted), and Metric for ranking genes (t Test). Values represent the False Discovery Rate (-log**2**)  Supplementary Data 2
Genes (9): SPSB1, PNMA8A, ABCC9, H2AZ1, ANKRD1, NUCLEOLIN, NUAK1, SRD5A1, MEGF6

Column: 41467_2018_7987_MOESM5_ESM.xlsx-Gene-Sets-Unnamed_674
Caption: (Weighted), and Metric for ranking genes (t Test). Values represent the False Discovery Rate (-log**2**)  Supplementary Data 2
Genes (9): PTCHD4, SRGN, AMOT, SLC44A1, NUDT10, CDK15, PNPLA3, NCOA7, MELK

Column: 41467_2018_7987_MOESM5_ESM.xlsx-Gene-Sets-Unnamed_675
Caption: (Weighted), and Metric for ranking genes (t Test). Values represent the False Discovery Rate (-log**2**)  Supplementary Data 2
Genes (9): H3-3B, MET, NDFIP2, SRSF12, COBL, POLD3, POLR3GL, PLPP2, NUDT15

Column: 41467_2018_7987_MOESM5_ESM.xlsx-Gene-Sets-Unnamed_676
Caption: (Weighted), and Metric for ranking genes (t Test). Values represent the False Discovery Rate (-log**2**)  Supplementary Data 2
Genes (9): RASSF3, METTL15, SSR1, TMOD1, HABP4, PPAT, NDRG1, ZNF490, NUF2

Column: 41467_2018_7987_MOESM5_ESM.xlsx-Gene-Sets-Unnamed_677
Caption: (Weighted), and Metric for ranking genes (t Test). Values represent the False Discovery Rate (-log**2**)  Supplementary Data 2
Genes (9): PPFIBP2, ST3GAL3, RERG, NUP210, HSD17B10, KRT80, PDE7B, CCDC14, MFAP5

Column: 41467_2018_7987_MOESM5_ESM.xlsx-Gene-Sets-Unnamed_678
Caption: (Weighted), and Metric for ranking genes (t Test). Values represent the False Discovery Rate (-log**2**)  Supplementary Data 2
Genes (10): NOP2, KAZN, DENND2B, RIDA, MGAT4A, PPL, NUP62, STK39, NEDD4L, HARS2

Column: 41467_2018_7987_MOESM5_ESM.xlsx-Gene-Sets-Unnamed_679
Caption: (Weighted), and Metric for ranking genes (t Test). Values represent the False Discovery Rate (-log**2**)  Supplementary Data 2
Genes (9): PPP1R10, GNA12, ST6GAL1, MACROD1, SNRNP40, NUSAP1, HAT1, NEDD9, FEZ2

Column: 41467_2018_7987_MOESM5_ESM.xlsx-Gene-Sets-Unnamed_680
Caption: (Weighted), and Metric for ranking genes (t Test). Values represent the False Discovery Rate (-log**2**)  Supplementary Data 2
Genes (9): NEK8, PPP1R9A, H2AJ, PWWP3B, ST6GALNAC3, HBB, HSPA12A, DAAM2, NABP1

Column: 41467_2018_7987_MOESM5_ESM.xlsx-Gene-Sets-Unnamed_681
Caption: (Weighted), and Metric for ranking genes (t Test). Values represent the False Discovery Rate (-log**2**)  Supplementary Data 2
Genes (9): HBEGF, NFKBIA, DCPS, PPP2R2C, SHMT2, OBSL1, C14orf132, CASP4, STARD5

Column: 41467_2018_7987_MOESM5_ESM.xlsx-Gene-Sets-Unnamed_682
Caption: (Weighted), and Metric for ranking genes (t Test). Values represent the False Discovery Rate (-log**2**)  Supplementary Data 2
Genes (8): ISCA2, PRDX5, TMEM266, BCL6B, CYP21A2, NFKBIE, STAT5A, CKLF

Column: 41467_2018_7987_MOESM5_ESM.xlsx-Gene-Sets-Unnamed_683
Caption: (Weighted), and Metric for ranking genes (t Test). Values represent the False Discovery Rate (-log**2**)  Supplementary Data 2
Genes (10): SEC23A, PTPRE, NGEF, PRICKLE1, STEAP3, ABHD17C, USP18, MGLL, NCAPD3, ODC1

Column: 41467_2018_7987_MOESM5_ESM.xlsx-Gene-Sets-Unnamed_684
Caption: (Weighted), and Metric for ranking genes (t Test). Values represent the False Discovery Rate (-log**2**)  Supplementary Data 2
Genes (8): PRKAG2, DLC1, NOC4L, STEAP4, AHCYL1, MICB, TMEM35A, BEX3

Column: 41467_2018_7987_MOESM5_ESM.xlsx-Gene-Sets-Unnamed_685
Caption: (Weighted), and Metric for ranking genes (t Test). Values represent the False Discovery Rate (-log**2**)  Supplementary Data 2
Genes (10): ACVR1, HCCS, OGFOD2, EPHA2, MID1, NHLRC2, RASD1, STK3, SPTY2D1, PRKAR1B

Column: 41467_2018_7987_MOESM5_ESM.xlsx-Gene-Sets-Unnamed_686
Caption: (Weighted), and Metric for ranking genes (t Test). Values represent the False Discovery Rate (-log**2**)  Supplementary Data 2
Genes (10): OIP5, PRKCI, MIER3, STOM, HDAC7, TTLL4, SMAD6, POC1A, NHSL1, CYP7B1

Column: 41467_2018_7987_MOESM5_ESM.xlsx-Gene-Sets-Unnamed_687
Caption: (Weighted), and Metric for ranking genes (t Test). Values represent the False Discovery Rate (-log**2**)  Supplementary Data 2
Genes (10): NID1, SGF29, OLR1, MITF, TM4SF1, PRNP, STOX1, MFGE8, USP2, HDGFL3

Column: 41467_2018_7987_MOESM5_ESM.xlsx-Gene-Sets-Unnamed_688
Caption: (Weighted), and Metric for ranking genes (t Test). Values represent the False Discovery Rate (-log**2**)  Supplementary Data 2
Genes (10): ORMDL2, HEATR1, SFRP4, NID2, MKI67, STX3, GJD3, OPN3, ENOPH1, PROCR

Column: 41467_2018_7987_MOESM5_ESM.xlsx-Gene-Sets-Unnamed_689
Caption: (Weighted), and Metric for ranking genes (t Test). Values represent the False Discovery Rate (-log**2**)  Supplementary Data 2
Genes (10): CENPU, ARHGAP21, PRPF38B, NIPA1, PAK3, FNDC4, WDR12, OR1E1, HEG1, SUGT1

Column: 41467_2018_7987_MOESM5_ESM.xlsx-Gene-Sets-Unnamed_690
Caption: (Weighted), and Metric for ranking genes (t Test). Values represent the False Discovery Rate (-log**2**)  Supplementary Data 2
Genes (10): NPTN, PRPS2, SULF2, HELQ, CHAC1, NISCH, MMEL1, OR7E24, ATIC, ADAMTS3

Column: 41467_2018_7987_MOESM5_ESM.xlsx-Gene-Sets-Unnamed_691
Caption: (Weighted), and Metric for ranking genes (t Test). Values represent the False Discovery Rate (-log**2**)  Supplementary Data 2
Genes (10): PSAP, SYN1, NLN, ORC1, PRR15, HELLS, NOC2L, MND1, CCPG1, RBMX2

Column: 41467_2018_7987_MOESM5_ESM.xlsx-Gene-Sets-Unnamed_692
Caption: (Weighted), and Metric for ranking genes (t Test). Values represent the False Discovery Rate (-log**2**)  Supplementary Data 2
Genes (9): SPOUT1, HEMK2, CRMP1, FCGRT, ORC6, MNS1, SYN2, RAD9A, PRR7

Column: 41467_2018_7987_MOESM5_ESM.xlsx-Gene-Sets-Unnamed_693
Caption: (Weighted), and Metric for ranking genes (t Test). Values represent the False Discovery Rate (-log**2**)  Supplementary Data 2
Genes (10): HEXB, PRRG4, MOB3B, IGDCC4, EPHA3, OSBP2, XRCC3, SNX32, SYT14, UQCC6

Column: 41467_2018_7987_MOESM5_ESM.xlsx-Gene-Sets-Unnamed_694
Caption: (Weighted), and Metric for ranking genes (t Test). Values represent the False Discovery Rate (-log**2**)  Supplementary Data 2
Genes (10): PIK3R1, ABCC4, MOSPD2, RRP9, TAGLN2, TAF4B, PRSS12, NOTCH1, OSGIN2, HIC2

Column: 41467_2018_7987_MOESM5_ESM.xlsx-Gene-Sets-Unnamed_695
Caption: (Weighted), and Metric for ranking genes (t Test). Values represent the False Discovery Rate (-log**2**)  Supplementary Data 2
Genes (10): S100A13, MPEG1, BTG1, NPC2, TAGLN, PRSS16, FLI1, H4C3, PA2G4, PKNOX2

Column: 41467_2018_7987_MOESM5_ESM.xlsx-Gene-Sets-Unnamed_696
Caption: (Weighted), and Metric for ranking genes (t Test). Values represent the False Discovery Rate (-log**2**)  Supplementary Data 2
Genes (10): HM13, PSAT1, NPDC1, KIF20B, TAGLN2, FDPS, CYP3A7, PANX2, GEM, ADAMTS14

Column: 41467_2018_7987_MOESM5_ESM.xlsx-Gene-Sets-Unnamed_697
Caption: (Weighted), and Metric for ranking genes (t Test). Values represent the False Discovery Rate (-log**2**)  Supplementary Data 2
Genes (9): ARLN, BNIP3, NPM1, TANK, PALS1, PSCA, HAS2, PAPPA, HMBS

Column: 41467_2018_7987_MOESM5_ESM.xlsx-Gene-Sets-Unnamed_698
Caption: (Weighted), and Metric for ranking genes (t Test). Values represent the False Discovery Rate (-log**2**)  Supplementary Data 2
Genes (9): HSPB1, RNASEH2B, TAPBP, PSD3, MPRIP, OGFOD1, ABCA9, NQO1, PARD3

Column: 41467_2018_7987_MOESM5_ESM.xlsx-Gene-Sets-Unnamed_699
Caption: (Weighted), and Metric for ranking genes (t Test). Values represent the False Discovery Rate (-log**2**)  Supplementary Data 2
Genes (10): MRPL12, HMGXB4, CACNG7, PARD6A, SFXN2, PER2, TBC1D10A, NSMCE4A, NR1D2, PSEN2

Column: 41467_2018_7987_MOESM5_ESM.xlsx-Gene-Sets-Unnamed_700
Caption: (Weighted), and Metric for ranking genes (t Test). Values represent the False Discovery Rate (-log**2**)  Supplementary Data 2
Genes (9): PSMB7, MRPL43, TBX2, NRAS, SPRY4, PARP16, HMGA1, TUBG1, CD24

Column: 41467_2018_7987_MOESM5_ESM.xlsx-Gene-Sets-Unnamed_701
Caption: (Weighted), and Metric for ranking genes (t Test). Values represent the False Discovery Rate (-log**2**)  Supplementary Data 2
Genes (10): NRBP2, TC2N, PSPH, GUCY1A2, PARVA, MRPS34, LMLN, HMGA2, CD300LB, KLF9

Column: 41467_2018_7987_MOESM5_ESM.xlsx-Gene-Sets-Unnamed_702
Caption: (Weighted), and Metric for ranking genes (t Test). Values represent the False Discovery Rate (-log**2**)  Supplementary Data 2
Genes (10): PHLDB2, TCEAL3, NOP56, NOTUM, NUAK2, PTAFR, PARVB, RCC1L, HMGB1, MRS2

Column: 41467_2018_7987_MOESM5_ESM.xlsx-Gene-Sets-Unnamed_703
Caption: (Weighted), and Metric for ranking genes (t Test). Values represent the False Discovery Rate (-log**2**)  Supplementary Data 2
Genes (10): NUDT19, XKR5, TCEAL4, PTCD2, MSRB3, ENO2, FBXO17, HMGB2, TRIM59, PASK

Column: 41467_2018_7987_MOESM5_ESM.xlsx-Gene-Sets-Unnamed_704
Caption: (Weighted), and Metric for ranking genes (t Test). Values represent the False Discovery Rate (-log**2**)  Supplementary Data 2
Genes (10): ANKRD1, PWWP2A, CLIP3, PATZ1, NUDT4, PDIA5, TCN1, PTGER4, CDV3, HMGB3

Column: 41467_2018_7987_MOESM5_ESM.xlsx-Gene-Sets-Unnamed_705
Caption: (Weighted), and Metric for ranking genes (t Test). Values represent the False Discovery Rate (-log**2**)  Supplementary Data 2
Genes (10): PSIP1, NUP153, HMGN2, SEPTIN8, PTGES, PTCHD4, FLRT1, TEAD2, PBK, MSTO1

Column: 41467_2018_7987_MOESM5_ESM.xlsx-Gene-Sets-Unnamed_706
Caption: (Weighted), and Metric for ranking genes (t Test). Values represent the False Discovery Rate (-log**2**)  Supplementary Data 2
Genes (10): PTGS1, MT1F, FXYD6, LTBP2, POLD3, TNS2, NUSAP1, CDHR2, HMMR, TPST2
